Source: Rummagene, which extracts columns of genes from supplementary tables. Genes are given as human symbols even where the study used another organism, and not in the table's order.

Genes (1710): NFKBIZ LRFN1 TPBGL BAIAP2L1 SOCS3 TRAF4 KPNA2 ACTG1 LRRC20 MCUR1 STXBP6 ZC3H12A RHOU BDH1 SLC25A17 TET3 FUS CXCL8 ZNF669 PLEKHH3 UPK1A LRRC38 FAM222A CD40 NAF1 AGAP1 PGAM5 FANCA CDK2 E2F5 PCSK9 FOXA1 ZNF852 RCE1 DRAM1 SPOCK2 ELOVL7 NFIB HNRNPM CEP85 SERPINB9 SLC19A3 TSPAN33 NBPF11 PACC1 JMJD6 ANKRD33B IGSF3 HNRNPAB ULBP2 FLVCR1 BMP2 MYH11 ESS2 PTPN1 ARRB2 NHSL3 MYOM2 GPR3 WEE1 ACSL1 PARP2 H3C13 TENM3 ZNF45 CCL7 ZNF468 CENPN ANPEP CDV3 ERICH1 RADIL DENND2D TRABD2A L3MBTL4 DDX11 SAMD1 GPR161 FAM221A TAC1 DTL FZD9 PM20D2 MLXIP BCL2L2-PABPN1 DHTKD1 ACTBL2 AJM1 GFOD1 TUBA8 USP2 KLHL23 IKZF3 RFC2 CDC45 EGR1 YY1 CDT1 RAB3IP EFS TSPAN13 QTRT2 CREB3L2 TJP2 MAP2K3 CCDC88C CLDN5 KCNQ4 FGFR2 HDAC4 PER3 SEMA6A PTGES3 IL1RN AK4 SLBP YRDC RHEB TYMP DNER RDH13 SLC15A4 IL7 FHIP1A POLR1E SULT1C4 POLR2D RELL1 PRXL2C ANKMY1 LAPTM4B NIBAN1 RNF32 ZNF732 F3 SHQ1 HTR7 ACTC1 ZNF410 NCK2 TELO2 CISH RNF144B ARID1A SSTR2 HS3ST3A1 LRRC3 EDA MYBL2 ITPRIP KLF15 DACT1 KHSRP NTAQ1 RFLNA NACC2 LRP4 ING5 OTULIN H3C14 CHRNA10 RFWD3 HAND1 CKS2 MAP2K1 PACSIN2 CENPV ZDHHC23 LRATD2 CAMK1D LMCD1 CCL28 SPTBN2 HES1 SEPTIN3 SH2B2 CX3CL1 FDX1 USP43 CAMSAP1 ADGRG2 CCL2 G0S2 ANKRD16 TIMELESS GON7 B4GALT1 DUSP5 AGPAT5 GATAD2A AP3M2 NUDT19 CABLES2 SLC71A2 SLC25A25 CSRNP1 FHOD3 CSRP1 PTGES AKIRIN1 CTSS SLC6A17 MRTO4 NOP16 DRAXIN TCAF2 SLC6A16 GADD45A PIEZO1 HNRNPF DCAF1 AKAP1 WDR5 MT1X CXCR4 PTBP1 CSF2 MCM5 TLE1 WNT1 RAB6B DEPDC5 BZW2 TSEN54 WNT9A RAD54L2 SORD CDH24 RAMP1 URB2 NIPA1 CFLAR PTPN3 UBE2QL1 COA7 MPP1 RASD1 GRPEL1 NR4A2 GINS1 SFR1 DCUN1D3 NPPC ENO2 ZDHHC14 HS3ST2 ASF1B POM121 LDLRAD3 RPA1 TRRAP DKC1 SIAH2 RPS6KA1 NR2C2 FMNL1 ZNF487 KISS1R TRIM47 RNF44 SBK1 MAP3K21 IRF2 TNFAIP6 TOP3A IL15RA CELF1 PTGER4 GGA2 NPTX2 SRSF2 FAM89A TMPO AFG2B STOX1 RHOQ MARCKSL1 LRIG1 AUTS2 TUBB2B ZNF692 UTP18 TLNRD1 SEH1L PPARGC1B LYPD6 STRIP2 HSD11B1 SLC1A4 PLEKHG3 GPHN DYNLL2 RFC5 NRIP3 PLGRKT BATF3 CRABP1 NFIL3 WTAP WDR53 TOE1 SLC2A4 RHPN2 GSPT1 NTN1 ORC6 AKAP19 FILIP1L CLN6 FOXP4 DIMT1 ATXN2L FADS1 ZNF789 RNF103 AMPH SEC23B KDM2B FADS2 S1PR3 LRRC57 LUZP1 DPYSL4 SIN3A ZC3HAV1L LONRF3 TMEM200C MSL1 RYR3 MCM3 ATP1A1 CHMP1B IL18R1 DDX55 RIMKLA MAT2A RBMXL1 PER2 NNMT UMPS APOO HBEGF RPL10L LYRM4 NT5M BIRC3 ARTN TMEM11 NIM1K RMC1 CYP27B1 RPIA ZNF792 HAUS2 RAB24 RNF19B TUBA3C AATF PPIF ARL6IP6 TTLL4 HTRA2 BRD3 LIF KLHL21 VSTM2L TMEM97 FGFR3 CPNE4 IL4R MEX3B SMARCC1 CEBPD BMP6 TTC6 FAM168B RPUSD4 ERV3-1 CDH3 SLC25A33 RDH8 GPR84 GUCY1A1 SLFN11 EMILIN3 CD101 DCTPP1 ADORA2A NRARP EIF1AD MCM4 HADH NUP62 ESPL1 NPIPA3 CALML3 SMG7 NOP14 DCHS2 ZSCAN5A LSG1 CYP2S1 C3orf52 GJC1 COLGALT1 PEDS1-UBE2V1 PMAIP1 POLE NUDT8 IL18BP ENOSF1 ZNF48 SRGN CHEK1 KHK PROB1 ETV3 ST7 SLC9B2 ANP32B SPHK1 PVR DBI PHF2 CORO7-PAM16 CLGN SLC2A6 U2AF1 RGS3 PDLIM3 PPP1R15B DGKD RFX5 RASSF5 TMEM100 CMIP SLFNL1 HSP90AB1 CSTF2 TUBB4A TNFAIP3 STAR PABPC4 QRICH2 APLN NETO2 TTI1 TOMM6 WNT10B YWHAG PHF13 BEST4 ULBP1 FBXO46 ARL4C FASTKD5 RAB11FIP1 UBIAD1 UNG TNFAIP8 SYN2 E2F6 SFMBT1 NRP2 EGR3 RGS10 NUCLEOLIN POLE3 POLR2H PIM1 MTARC2 SURF6 RNF4 VSIG10 IL17D CDKN1A WHRN KCNH3 LRRC8B GLI2 PCNA IDH2 SAC3D1 PRR18 UCK1 CYCS B4GALNT1 USP31 PET117 KLF9 SPINT1 ACD TGIF2-RAB5IF GINS3 H3C15 POFUT3 C17orf67 MREG TAF5L ST3GAL4 CXCL2 ARRDC2 INSIG1 MYRF GRAMD1A YWHAH HOOK2 RASL10B MAPKAPK2 TUBB1 MSH6 CLDN1 POLR1G RHOH KCNG3 PCBP3 STIP1 SFXN4 CA12 RASSF3 FAM110B SIMC1 PIGH PPA1 EIF3B NEMP2 CS PASK SNCAIP GPR37L1 CHKA ANKLE1 SNRNP40 SLC9B1 GDNF TUBB8 RAB21 XPO5 BRME1 PRDM15 RRAGD SLC22A4 FZD5 UBE2T RASGEF1B CYTH1 CHST1 ISM1 CHRDL2 PKP4 GCLC GADD45G NUP188 DONSON DUSP2 COL4A4 TGIF1 ITPRIPL1 ZNF385D KCNK5 RBM14 PLD6 UTP11 GBP2 TRIB1 DCUN1D5 ATP11A ISOC1 KLF17 SFPQ MOB3B PRDM6 LRP8 NEFH PEG10 CRY2 EPAS1 GRK6 JADE1 TUBB6 PPP3R1 PDRG1 CNIH2 SLC7A6 FCGR2B OSBPL6 FANCE ZCCHC18 BID SERPINB2 GADD45B TFPI2 FOXD2 CRISPLD2 SLC11A2 NABP1 QSOX2 IRX2 TCHH RHEBL1 PAPSS2 H3-4 CHST15 ATF3 PIK3R3 POLD3 CNOT9 PWP2 KLF16 FICD KCNJ8 EFNA1 H2AC14 HNRNPC CCL20 PPP2CA TBC1D1 CLCF1 TNFRSF9 UBE2E2 NECTIN1 S1PR1 EEF1A2 CD38 GNAL CHD7 ZNF672 ZCCHC17 ANKRD9 N4BP3 SPATA33 GIPC3 JARID2 KLHL29 PNRC1 H2AX TSPAN12 NRTN MPP3 IMPA2 CALML4 CRKL TAF4 POGK SET SS18L1 KAZN KCNE1 EZH2 ZC3H12C HCN3 HNRNPU TNIP3 RNF145 RUBCNL GNA15 BRI3BP ACLY SLC5A6 TFDP1 SINHCAF RELB CHRNA3 LONRF1 EID1 SOCS2 PROSER2 SOX11 PLCXD1 CD14 TMPRSS6 ZNRF2 IGF2BP1 IL2RA FARP2 POLA2 FBRSL1 BHLHA15 E2F1 DHX37 ABCF2 PSMD11 GLIS3 PRPS2 AKR1B1 MSN FBXO21 SMAD1 NOS2 ZNF256 BEND3 RGS16 NHERF1 TRIM36 EZR GNAO1 FKBP5 ACTA1 LDAF1 B3GNT5 RAC3 KCNAB3 KLF5 TMEM132E BCL11B PITPNM1 PRPF38A ZNRF3 PALM2AKAP2 ARHGEF10 NINJ1 SCML2 MSX1 ERVK3-1 SLCO2A1 EDN1 HPDL NIPA2 PTGS2 TSPAN18 ZDHHC18 PNO1 SRPRB NAMPT BCL7A CMTM4 TRIM71 FXN NFAM1 MYH14 ARFGAP3 EHD1 GDF1 IMMP2L DOC2B FLT4 BCL2 GOLGA8F FUT4 SQLE HSPA1L GEMIN5 PRRT4 ISG20L2 CITED4 EIF3M DZIP1L SRSF7 GPR157 TMEM164 PRKCQ HSPA4L PATL1 NFATC2IP PER1 AGO2 EVA1C HSPA12A CCR7 NKX2-8 ZNF367 SOBP NUP50 ZNF697 ANKFY1 IER2 PABPC1L2B FOSB TNFAIP2 CASP2 HSPA2 GATA4 POLD1 KDM6B SYNGR3 BARX1 PARP1 FAM9A NASP CCL26 BRSK2 HAS1 HRH1 PINX1 SLC66A2 NFKBIE TUB GMNN BDNF DENND5A KLHL42 GRM2 JAK1 PDCD5 ALKAL2 LAMP3 BRICD5 LAMB3 TNFRSF18 TACSTD2 H4C15 XYLB TUBGCP4 PRRG4 TUBA1B RRP1B RAN TMSB15B LCP1 AGTR1 PANX1 CBX2 SLC8A3 TUBGCP3 GJA9 ABL1 SHMT1 ARID5A COL4A3 FGD3 RTL9 NR6A1 PFDN2 IER5 PIM3 GCH1 MCUB FOXK2 RASL11A RAD9A PABPC1L2A P4HA3 RPL26L1 SLC45A4 RHOV SLC7A2 GEM PRR5L TXNRD1 PKMYT1 SLC25A13 IL11 MACROH2A2 DGAT2 CA13 CASP6 XYLT1 PRKX APEX2 PHLDA1 CHST11 MAP1LC3B2 SYNM CEMIP DNAJC9 WNK2 TBC1D9 LONRF2 ZFP92 RAB15 SLC25A19 CYP7B1 BCL3 GNAI1 SGPL1 LYN CD55 MCM10 ALYREF WWC1 EFNB2 PKLR CCT5 PPARD ZNFX1 HES4 TMEM52 PKN3 ZNF718 DIP2C MEX3D CHSY1 HUNK SETD6 MORC4 SFI1 PPM1D MTHFD1 RCL1 TARDBP NSUN2 RRP7A KCTD15 GUCY1B1 TM4SF1 KLHL25 ZBTB8A C2CD2 USP36 SMCR8 ZDHHC13 FBL BNC1 SMS INSR SNN UBR7 TICAM1 ABI3 DHX33 ACKR3 TNFRSF8 CCN4 GEMIN4 ZNF710 SOD2 EIF4A3 RPA2 PSTK SIK1 PEX26 MYL4 TAF4B NFKB1 LDLR GABPB1 CCL8 CPSF6 H3C3 SEPHS1 CLSPN TNK1 PAQR8 TP53BP2 TIMM8A TSLP CREM NKD1 POPDC1 PTMA FABP5 SNAPC4 ALOX12 PFKFB3 CGNL1 FCRLA TP73 SLCO3A1 SPIDR FAM124A OXTR CPNE8 MFHAS1 CDC6 FLAD1 AMIGO3 GJB2 SHF TEX10 TUBA3D TACC2 RCC1 RBP4 GATM RND1 NFKB2 SLCO4A1 MGAT5 ST6GAL1 CSPG5 LARGE1 BLTP3A SLFN13 ABCG2 GLUD2 CCT2 CTPS1 DDX24 PGP MIDEAS MT2A CEP15 PHLPP1 SECTM1 FGFRL1 PNP ST3GAL1 DNMT1 E2F2 RFX2 C5AR1 DHRS13 GPR27 TMEM200B ARL4A SLC7A5 EIF1B PILRA FOXO1 MNT SLC7A8 TRABD2B FOXL1 SFMBT2 TNFRSF21 NOM1 SIRPA CHAF1B UTP4 STX11 UBE2S TRIM25 SERPINB4 FCMR BCOR DEGS1 C1orf35 NUP210 GGCT ILDR2 ITPRIPL2 SFXN1 CYP51A1 SUMO2 MCMBP PSMC3IP ANKLE2 ABHD3 SREBF1 IL27RA NCAPH2 ZMYND19 PRMT8 LEF1 RAB19 RBBP4 ARHGAP31 ADCK2 SCD COL5A3 CXCL1 DIPK2A GLB1L2 ARG2 GSTO2 TP53AIP1 LDHA PKNOX1 DNAJA4 FOXO3 DUSP3 CALM1 GPT2 POPDC2 CHI3L2 UCP2 JAM2 TMEM201 ICAM1 CMC2 ADORA2B CXCL3 TMEM121 SLC31A1 GUCD1 CEMIP2 TDO2 MTURN TONSL TIFA EFHD2 DIDO1 CNNM3 BMAL2 JPH1 PDF MAP3K8 TNC SUSD6 CEP72 TSR1 CCNE1 LIPG FADS3 ATP1B3 RTF1 DYRK3 NSD2 DCLRE1B FOSL2 TRAF3 NCAPD3 ATP1A3 UBE3C ARHGEF4 GNAZ TATDN2 PAICS RIBC2 TTL CRAMP1 RHBDF2 LRRC8C ELOVL5 CDK5R1 HCCS ATP1B1 IRF5 PHLDA2 SLC46A1 DMC1 ATAD3B SYNGR2 SCLY UTP14A NOTCH1 HSPE1 SS18L2 PDXP TMEM51 GAB2 UBTF KCNC1 DUSP16 CDCA4 MCM7 ADCY1 FMNL3 ABCF1 DOT1L ZNF232 GPR63 B4GALNT3 PSMG1 RBM38 ABHD17B FRMD4A IL24 CALCA ADAMTS9 PTCHD1 GFOD2 DDX31 EXOSC3 DENND11 ATP6V1E2 CD274 ING1 MSI1 SIAH1 CHST10 LSM11 NFKBIB IGFBPL1 TMEM132A GTPBP1 LBH RRS1 SRRT CHDH SAFB FERMT1 IRF4 FAM163A THAP2 SLC25A37 CGAS SPIRE2 IRF8 IL23A UXS1 SHISA2 MYB AJAP1 MAMLD1 AIF1L DUSP1 SLC26A6 SARM1 C1orf21 TRAF2 INA SLC43A2 LPCAT1 TYMS FN3K TMSB15A SEL1L3 GINS4 IL6 SCARB1 IL1B BCL9 CNP HPRT1 SLC2A3 PELI3 ORAI1 PROK2 NDUFAF2 EHF PFKFB4 WDR4 VAV2 PSTPIP2 SLC35F2 CXCL16 MEOX1 BTG3 PTHLH BCL11A PRELID3A AREG RSPO3 SETD3 NUP98 COL2A1 NKX3-1 MESP1 ATF5 CCBE1 SLC10A6 NIPAL1 RBPMS2 CPNE7 UST ZBTB7C RELT ORC1 GOLM1 BTG2 ID4 SLC25A29 BEGAIN STK4 ETS2 UBP1 TLCD1 JOSD1 TTC7B BNIP3 PAK1 CHAC2 MED31 FZD8 AMMECR1L UBAP2 IRAK2 MAP6D1 STAT3 VEGFA NQO2 BTN2A2 MCM6 CDCA7 CHERP FOXC2 PTGER2 MAD2L2 CLUH TBCA EMP2 ZSWIM9 ZHX2 H4C14 CCL1 TMEM70 MAP3K14 YWHAE NOLC1 PIGL LARP4B SPON1 AP3B2 EGLN1 CCL11 TUBA4A ATAD3C RBM24 DUSP8 NRG1 ENTREP2 PLK2 CSF3 MFSD2A FGF13 DERL3 IPPK NIPAL4 RBMX FLVCR2 SLC32A1 RHBDL3 SIK3 RCC2 IL34 CNBP METTL21A B4GALT5 LETM1 E2F3 AXIN2 CNOT10 SHB SIRAL2 CH25H MSC ALDH1B1 HERC2 NOP56 IL17RB EGR4 CHST7 ADAMTS15 SRF USP42 H2AZ1 LRRD1 ST8SIA2 ALPK3 AS3MT SPTB TNFRSF10A GATAD1 SRP19 HES6 SOCS7 TYRO3 MRPL32 DLX1 PDE8A CXCL6 TFR2 SLCO5A1 SNRPD1 MARCHF3 MICOS10-NBL1 VASH2 BYSL ZIC2 MSANTD3 SLC41A1 STMN1 GMDS RHCG SMPD2 CBR3 HAS3 GFPT2 BHLHE40 KPNB1 LHX2 LPL AMER1 MMP9 VKORC1L1 TLE3 CASZ1 PLAGL1 PDPN MAST2 IER3 NR4A1 HMCES TMEM165 KIAA1671 AMPD3 HERC5 WNT16 XRCC3 NXT1 H4C12 LIPE ZNF317 NIP7 PITPNC1 P3H2 WDR76 SNAP25 MYC ERN1 SLC9A9 ATP2B2 GINS2 ATP2A2 SLC19A1 RBM47 ABHD17C MT1A RBM17 RANBP1 PDZRN3 H3-3A KCNJ12 TUBB2A BAMBI PUS1 PRKCD NCR3LG1 ENOPH1 GMPS STAT4 HMGB3 GNA14 PDE4A LIN52 SLC16A1 NR4A3 MCAM BCL2L11 SLC39A8 KCNG1 IL13RA2 TMEM121B ATP6V0A2 MAFG PPP3CC ZNF296 ZYG11A RPS4Y2 LMNB1 C3orf70 C6orf141 CHRNA5 CSRP2 FEN1 LRFN5 GART TNFRSF10B GTF3C4 AP1S3 ZBED4 BICDL1 H3C10 PARD6G PDE4B GPRIN1 IL10 UBQLN2 ABTB2 ID2 ZNF274 CD83 TM7SF3 MTHFD2 NFKBIA RUSC1 MLLT6 USP13 CHSY3 RNF144A INAFM2 TNFRSF13B PDE3B ODC1 GMEB1 CASKIN1 RANBP9 BRPF3 ANK1 HIVEP3 TRAF1 ABTB3 BACH2 TXNL4B CCND3 HK2 SV2B DBR1 PDCD11 FOS SFXN2 GPR183 ERVMER34-1 TEF CORO7 RNASEH2B NR1D1 SLC25A5 LGI2 SPATS2 RGS2 HNRNPD SAMD4A SRSF12 TP53INP2 VPS37C ZNF620 NPAS4 PLAGL2 HOMER2 CYB5A SAT1 LMO4 SIK2 PAQR4 SLC1A5 ADRA2C SH2D3A GAREM1 BICD2 SMOX FAXC KBTBD11 PPM1G FAM117B DCLK2 DCLK3 PHKA1 SYT12 STARD9 LRP5 AFG3L2 CIART H3C1 TNFRSF1B SLC39A14 ACACA SF1 KREMEN2 SLC12A7 C2CD4C LZTS1 ACO1 ZFP91 IRX3 C17orf58 ADNP2 C1QTNF1 USP7 NR2C2AP OPN3 MAFB TLCD3A TGIF2 ATRIP PRPF3 C2CD4B ADGRD1 TENT4A SDE2 PDE7A GNG4 TCF3 POU3F2 NKAIN1 PRPS1 RASL11B GRK3 TMEM268 TUSC1 GID8 TPD52 ZBTB42 NFATC1 TUBB H2AC18 CXCL5 UCN2 FASN POLE2 STAT5A MTHFS EPDR1 H3-5 JUNB BHLHE41 SLC30A3 STAT5B CREB5 TMEM170A MEDAG ATP2A1 ARHGEF26 RPP25 ELOC MOCOS CDC37 TGFA RFLNB COA6 ADAMTS4 SLC7A1 FAM111B ARID3B KCNF1 ASPNAT SPINDOC C2CD4A TRAPPC10 BHLHE22 FUBP1 TFAP4 SHANK3 MCC PA2G4 LMTK2 SLC25A28 UPF1 L2HGDH RRP1 HSPA14 DDX39A ADGRA3 MICAL3 RASEF NCS1 DDIT4 PTPRE NSUN4 TOMM40 PDSS1 CCNF SRSF1 SLC35G2 SLC25A4 TGFB3 GPC2 GPC4 ENO3 EPOP IFNAR2 PHLPP2 TRIM67 KHDC4 F11R CDC25A RASD2 TIPIN NDE1 CTSV TNIP1 C11orf96 KCNK3 SYTL4 CTH RDH10 IGFN1 SEMA4D ENC1 TCF7 FKBP4 PAXIP1 SPAG1 RRM2 COXFA4L3 MCM2 NPC1 AP1M2 NUDT11 DDO POP1 POLR3K DHCR7 TFDP2 MAPRE1 NT5C2 SAP30 FNDC1 KIAA0040 ANKRD27 NRGN HS3ST3B1 TRPC3 POTEG ZNF584 TCF20 TESK2 MB21D2 REL DNAJC1 MYO19 SLC25A12 GNE INSM1 KLHL26 BMPR1B UHRF1 PPP1R14C HABP4 RCAN1 ESR2 KSR2 PRIM1 ERRFI1 TEAD4 H4C1 RCSD1 KHDRBS3 MAML1 M6PR MCM9 DIXDC1 RBM15 C2orf72 UCK2 HEG1 IGSF9 IL3RA ARGLU1 EXOSC2 PTPMT1 NOPCHAP1 TRMT9B SCAF4 PRMT1 SLC35G1 SLC19A2 KLF11 TRIP10
Column: mbo002183813st1.xlsx-TableS1A-Table_S1A_Figure_1A-_Host_transcriptomic_responses_6_hours_post-infection_are_largely_MYR1-dependent

Genes (1215): PSD2 SLC48A1 FSCN1 PSORS1C1 TRAPPC2 FAXDC2 SMUG1 PDHB ARHGEF17 TRIM38 ACP2 DENND6B SIRT3 IL11RA PTGES2 RIN2 AAAS SYNE3 TRERF1 KCNN2 SESN2 HPS4 IP6K3 NPAS1 TIMP3 CXXC5 NCKAP5 CPTP GRIA4 GPR68 C12orf57 RIN3 TMEM8B POLL PARP3 ATF6B ALDH4A1 TNFRSF25 ZNF213 DNAJC30 ATP13A2 PKN1 USP21 TMCO4 NDST1 MXD4 ENDOV VASH1 FAM86B1 FITM2 PPT2 SPOCD1 ZNF425 DHX58 GGA3 U2AF1L4 ARL2 TMEM175 TAB1 PRIM2 MAGED2 VPS33B CYGB CCIN H2AJ ACOT11 TMEM86A FRS3 TARS2 RPS6KB2 RSAD1 SETDB1 IDH3G CMBL TTC31 RNF167 CSDC2 EXOC7 DNAJC28 TMEM129 ZNF423 PHYHD1 KLHL12 TRPV2 QPRT TOX2 PXN GEMIN8 RETREG2 PTGIS ARHGEF1 CPLANE2 SMAD3 FLOT1 OAF CUL7 SNX29 LIX1L PLEKHF1 DDB2 DOK4 CSF2RA CRTC1 AP3S2 TMT1B FAM131B MYL11 GSTK1 GPSM3 FCHSD1 PTPRS JUP ZBTB7B ZNHIT1 CLIP3 NACAD RAD52 COQ5 TCEA3 SAPCD2 SEMA3G NR2F2 TOM1L2 FBXL8 ATAT1 SUSD2 ZC2HC1C MYO18A ALDH3B1 PKIG CDPF1 CTIF ZMAT5 ALDH16A1 SPHK2 DOLPP1 VPS26B OXSM STING1 CCDC9B ABCB9 ZNF385A S100A10 PAFAH2 YBEY AHNAK2 ABCB8 PAQR7 TMEM150A DAGLB SAMD14 BET1L NUDT7 SRRM3 HOXA10 NUDT1 PTCH1 VIPAS39 DCTN2 GATD3 ETNK2 FTL IKBKE CMKLR1 MED29 RTKN SPNS1 AK1 CAVIN3 PLA2G6 BCAR1 HCRTR2 MAGED1 BLCAP PDK2 LFNG SH3BP5 ISLR ZMYM3 ARL4D ZKSCAN4 ZNF500 SMARCD2 MARCHF2 CCDC159 NUDT3 RELL2 USE1 TSLIG3C GIPC1 ASPSCR1 DIO3 JRK TIMM29 ACSS2 IFT172 CACFD1 ZHX3 CREB3L4 CPEB1 ADCY4 FIBP ITGB7 GABARAP SGSH SLC1A7 ANXA9 MYD88 JAZF1 TMC6 NGEF MAMSTR DAB2 PHLDB3 TSC22D4 MARVELD1 ATPAF2 GMPPA UBOX5 KCNJ6 CAPS FAM174B DDR1 UNC5B HSD3B7 TGFBR2 NOL4L B3GNT8 MRNIP MKS1 SPC24 VSIR EMP3 POLR2J3 HOXC6 AP2M1 TXNRD2 PKP3 SNX17 MAGED4B CLDN4 ZNF517 SEPTIN9 IL12A TUT1 SHISA4 PIF1 RTN2 TWF2 ATXN7L2 ATOSB CLASRP DBN1 COG4 MRPL10 CYTH3 CYS1 PLCD1 PEX14 RAB3D UROS CHPF2 SMIM1 BLOC1S1 CDK20 ACOT8 ZER1 CD81 ELMOD3 EIF3F TSSK6 PBX2 PEX6 SPRY1 SYNPO ERMAP ACP5 JUN CNN2 CMTM3 MAP1A KIF17 DCAF15 ACAP1 ZNF467 MEF2D SLC27A5 DYRK4 ELFN1 ADAMTS1 ZNF362 RUNX1T1 MYO1F CA11 PTH1R TMEM53 HECTD3 DSTYK NTHL1 PSKH1 NIBAN2 NFKBIL1 NIT1 DBP TRPT1 TRAIP LMNA HS1BP3 ANKRD34A NR1H3 ACP6 NLRC5 WDR13 MAP2K5 OSR2 WNT11 GLDN HCST CARD19 CCDC102B SERP2 TMEM160 SERINC2 HARS2 CRYAB RBMS2 STRA6 CAPN5 TMEM218 MDP1 TTC21A PCDHGC3 EPS8L2 MRPS18B KIAA1217 PRR5 RAB5B CPT1C LY6K TPCN1 COL1A1 RWDD2B DCAF11 TMEM216 NR0B1 XPC WDR45 KANK2 HSPB1 NAA38 UROD TSPAN5 C1QTNF6 PNMA8A PLPP7 ATG9A UBL4B C2orf81 TUBG2 CAPN1 PPL FKBPL DNAAF8 PCBP4 COQ6 SH3BP5L ABCD4 CCN2 TRPM4 SHROOM3 TRIM5 LIMK1 LRIT3 TRIP6 DPYSL2 MMP27 ADA MED11 CCDC61 TCTA GRM4 LAMTOR2 SLC35H1 PRAG1 WNT5B CREG2 RASSF4 LSM10 TXN2 GAS7 BRSK1 ITGA5 FAM117A EHMT2 YPEL3 PTK2B IER5L SORBS3 SERTAD3 PLEKHG4 MOSPD3 ACVRL1 KCND1 RHOBTB2 KRT80 GSTT2 TRIM21 KLHDC8B PRKD2 BCKDHA UBL7 ITPA B9D1 MSH5 ABHD14A IFFO1 ADCK5 CDC42EP3 TP53I3 APOBEC3G EMX2 CDKN2D CDKN2B NLRX1 C10orf105 ARHGAP23 C15orf61 ENG MFAP2 AP5S1 KIF22 PDGFC ATG2A RETREG3 TRIM62 TSNAXIP1 PLAC9 HEXIM1 NUMA1 CHPF SSTR1 SYNC PICK1 TMEM92 OSCP1 ACOX2 ZBTB47 NAT14 TBKBP1 APOL3 NDUFV1 RABL2B LRRN4CL B3GALT4 SULT1A2 ACKR4 VMA12 ZFYVE1 DDIT3 PCNX2 RARG ZFPL1 PRR15 YIPF3 PNMA1 SIGIRR PYCR3 ASAP3 ZSWIM1 ASL GPR39 PLEKHA4 PXMP4 DYRK1B IQSEC2 FUT2 AJUBA ARHGAP6 ACBD4 UBTD1 RMND5B BMP4 TFB1M USP5 RBM42 FAAP20 DNALI1 SLC29A3 INPP5B POLD4 IL16 UBE2E3 PLXND1 AMT THAP8 PRX TMUB2 SHKBP1 NFATC4 SPATA24 TNFRSF14 NUPR1 PAAF1 NAV1 HSD17B8 NUDT22 ARF5 DOCK6 ID1 YIF1B ALKBH6 OSR1 PAN2 KCNS3 CDC25B DCP1B PTPA HAX1 RNF214 PEX11G CINP S100A16 EHD2 CORO1B ITGA3 ATP8B2 AMPD2 ZFAND2B GLIPR2 KLF4 SHARPIN NDRG4 CRIP2 EVA1B NR2F1 ZBTB45 FBLIM1 MXRA8 MINDY1 TK2 SLC6A6 ING4 ZNF205 STN1 ZNF414 ALG1 BRINP1 STX1B MED18 MN1 LIAT1 HOXA9 VPS72 ARHGAP1 NOL3 HEXIM2 IRF9 ADGRG1 FZD2 SSBP4 EFNA4 MYADM RASGEF1A SARS2 RASSF2 PYCARD HPS1 DPH1 PIAS3 ZNF775 RXRB INKA2 PGPEP1 DES GSTM4 ANKRD24 IL17RE SPATC1L PDE6B CYB561D1 KLHL35 DAPK2 RIPK3 SNAPC2 SH3BGRL3 NUDT16L1 EPHB6 TCEANC SMARCD3 USF1 SMIM29 COL26A1 HOXA7 SNAPIN SSH3 WDR83OS TMEM204 ATG4A CUL9 CDC42EP4 KANK1 ACY1 MLST8 WDR25 ZNF365 APOL2 TADA3 TNRC18 SURF1 VPS37D FAM156A ZNF837 CAMTA2 FAH BCS1L CPT2 ISOC2 VILL ARAP1 DTX3 NPRL2 CARD10 VPS51 PCTP BRI3 ACAD10 SLC51B ERBB2 CES2 SCRN2 ITGB5 SPEG TMEM219 PLCD3 NCKAP5L ME3 EVI5L TMEM225B FAIM2 ISCU CYTH4 SCIN ABCC10 ZNF784 ADCK1 HYI TOR2A CDH23 APH1B TMEM119 KIF3C NPR2 ZNHIT2 PPP1R9B SLC49A3 WDR24 STK17A NDST2 IFT46 VPS28 TNS2 CNIH3 MRPL55 SLC16A5 HOXA13 DORIP1 KANTR STX1A DMAP1 FRAT1 MTMR3 PPP1R3B ACTR1B LRRC2 CCDC180 COA3 FIS1 FASTK ACCS HEYL FZD7 PCBD2 UNC93B1 KRT8 GSS MEIS3 OXLD1 RPP25L SLC39A13 HRCT1 PRSS3 PSD4 GSTM2 HMGCL VPS33A DNMT3B PIANP TBCC ZNF554 HOMER3 CDA BCL9L PPOX PTRHD1 SPATA20 EGFL8 ABHD14B LDB1 SERPINE1 TPCN2 EEIG1 SLC26A11 COMP NDUFA13 NAGS MRPL24 RNF112 GMPR NAIF1 KAZALD1 NDUFS8 NXN MYG1 RHOD HTRA1 ZSWIM3 CDC20 MAP7D1 COMMD9 CLBA1 MICAL1 ZFP36L2 HINT2 COG1 BIN1 RAC2 STRIP1 MGMT ARFGAP2 STK16 GSN SEC16B ADAM33 ADPRS ANTKMT POU2F3 BCAR3 PINK1 COPZ2 BTBD2 LPCAT4 HDAC7 VPS52 CBLN3 STK36 CCDC8 FHOD1 ABCB6 PYCR2 RNF5 XKR8 BBC3 DUSP10 F2RL1 MON1A NFIX BTBD19 INKA1 MEAK7 PIP4P2 SALL2 EPB42 CALCOCO1 CARS1 CIZ1 CCDC163 NQO1 CCDC127 TAF10 CHRM2 PITPNM3 CHCHD6 CLIC1 HDDC3 COL13A1 FKBP8 YIPF2 HMGA1 ETHE1 ETFBKMT SUOX PLIN3 MICOS13 PMF1 UBXN6 MC1R FES GDF5 CCNG2 ARHGAP22 SLC14A1 MADD RIPOR2 CDK2AP2 MATCAP1 COQ4 ARMCX1 MARCHF10 ARMC9 PSENEN DDAH2 MIDN DTX3L VASN TRIB2 TRAPPC1 TXNIP LAMTOR1 LASP1 C8orf58 PARS2 CRELD1 RGL1 C2orf68 ORAI3 RGCC RUSF1 MRPL38 LPIN3 USP35 CDK5RAP2 MROH8 CEND1 GDF15 TSPAN17 PEX11B LRRC27 SPIN2B DMAC1 VMA22 STAT2 RNF41 TRIOBP FIBIN C17orf107 CHKB TGFB1I1 RIPK4 LRRC73 CNOT12 HIP1R FUZ TTLL1 EDA2R ZBTB48 ETV4 MTLN GREM2 OSBPL7 H2AC6 LASP1NB ZNF74 CLCNKB TNS3 TUBA1A IFITM10 C15orf40 CERK TBC1D22A PGLS RHBDF1 DNAJC22 CNTROB CASP1 SLC67A1 LY6E BATF2 EFNB3 ALKBH7 UBE2L6 TBX15 TRIM9 YIF1A NAGPA SDR39U1 F2R USP30 R3HCC1 BMPER GAS1 NAALADL1 MUTYH EIF2B2 EXTL1 PYGB SIGLEC15 MRPL2 DNTTIP1 ATP6V0D1 CCDC87 GLMP TMEM234 BABAM1 ATOH8 TOMM40L PLEC GPR162 CATSPER1 THSD1 COQ8B RPUSD3 PSRC1 CACNA2D4 GPX1 AP1G2 ANXA11 FBXW9 MX2 G6PC3 ARSD ZC3HC1 SH3BP4 CDC25C MALL FGF14 RCOR2 SLC35E2B LRCH4 VAT1 METTL27 USP19 CYP26B1 KCNK15 NEFL SFXN3 KLC4 RNF187 NMNAT1 MARCHF8 COX15 RRAS NTSR1 PTGIR HEMK1 DACT3 NBPF3 MIEF2 CTF1 NSMCE1 NHERF2 FDXR PML ABTB1 RFXANK FTCD CYTH2 ZNF688 OSBP UBALD2 VPS25 LRSAM1 MARCHF4 POLR2I RIN1 DKK1 LRRC25 LOXL4 MPG PGA3 ZNF839 PLEKHG5 GTF2IRD2B MAD1L1 TMEM134 RPP21 TENT5C RSPO1 RTF2 KCNN4 RNF215 NAB2 GLYCTK SPATA7 ZBTB3 ZBTB22 SP110 RTL1 SWI5 ADA2 MEN1 ATOSA ARMCX6 CSTPP1 MVK MAP3K12 STOML1 NTN3 VPS9D1 HOXB2 CAMK2G SASH1 TOX KRTAP1-5 CRABP2 KCTD21 PRR12 POC1A AHDC1 RASGRP2 FAM229B TBC1D17 PTGS1 RITA1 AGFG2 IL17RC COQ10A RTL8C CHTF18 SH3TC1 PPP2R5B EML2 MECR C14orf132 TNFRSF12A KRT18 LOXL1 CYSRT1 CTDSP2 DNAJB2 ST6GALNAC6 METTL25B LIN7B GPSM1 PLEKHM1 KCTD1 DGUOK NUDT18 EIF3G MMACHC ABLIM3 KDM4B KDM4A CCDC184 DGCR6L TNFRSF10C CLHC1 ATOX1 SMARCAL1 PTGER1 PGAP3 NDUFS2 TCEA2 TMEM143 KCNE2 CASTOR1 PLXNB2 IPO13 SLC25A45 ZCCHC24 MTMR11 ADORA1 ZNF555 EEFSEC SLC12A8 GATB TNK2 HOXA11 SPSB2 MPI TRIM46 OPRL1 BORCS6 PGM5 CUEDC2 CUTA TNFSF12 SNX21 S100A2 REEP4 THNSL2 MYL6B PEX10 ZNF671 ECH1 TTC23 EPHB3 JADE2 GSTT2B SUFU TECPR1 PODNL1 GLI4 CDK5 NLRP1 TMEM256 NDUFA3 GPS2 BCKDK GALM NYNRIN ZNF358 PDGFRB PYROXD2 NEK8 CROT SERTAD1 TBC1D2 CALHM2 GLIS1 PRRT1 KCNIP3 MBP CBY1 TST ZSWIM7 IFIT3 MMP19 DGLUCY SLC25A20 CITED2 SDSL DGKA TAMM41 RHOJ FOXF2 TMEM35A NDUFS7 ERCC2 RECQL5 CCDC106 STK10 RASL12 CREB3L1 TBX5 APCDD1 TP53 NRSN2 BBLN HPCAL1 ZNRF3 STARD5 METTL26 TFE3 VWA5A MPZ SIRT5 LURAP1L TROAP SDC3 PPP1R35 APOBEC3F TAX1BP3 ASB8 DALRD3 VEGFB PCDH18 BOC KIAA1755 TSNARE1 B4GALT7 EHD3 SARDH DNM1 DEDD2 SELENOW COL9A2 FHIP2B FBXW4 CHMP6 ADAMTSL5 ZDHHC4 GMPR2 PLEKHA6 USP20 ST6GALNAC4 A1BG C1orf50 NISCH SLC7A7 UBA7 NTPCR EPOR TTC8 MVB12A HOXC10 LDB2 ZNF428 STPG1 PCIF1 SLC27A1 INMT SHISA5 IRAG1 MSRB2 MTSS2 MVP CAMK2B AXL KRT19 RNF113A RAB36 THEMIS2 NIPSNAP1 H1-0 MTHFR OTUB2 BRD3OS CIRBP FMN2 LENG9 LZTS2 PRAF2 TRNP1 SOAT2 C11orf68
Column: mbo002183813st1.xlsx-TableS1B-Table_S1B_Figure1_B_Host_transcriptomic_responses_6_hours_post-infection_are_largely_MYR1-dependent

Genes (643): LMNB1 PTPRE LIPE SRGN MAML1 NFKBIA F3 STAT4 MSC LRRC8C CCL20 SLC2A3 CNIH2 SIAH1 HADH FOSL2 VEGFA EDN1 BIRC3 RBM14 G0S2 RIBC2 B4GALT1 FZD5 IRF4 RBM38 LAMP3 CCT2 MYBL2 NPTX2 GDNF TUBB TRAF4 PTPN1 ATP1A3 GPR183 GADD45G CSF3 BATF3 PROK2 IL3RA FKBP5 CSRP2 DRAM1 INSIG1 AMPH ORC6 STAT3 CCT5 SPOCK2 RGS16 PTHLH ST6GAL1 SLC7A1 HES6 FKBP4 TFDP2 KLF9 RANBP9 GEM AUTS2 KCNJ8 RAD9A BYSL TCF7 CHKA FOXC2 PRPS2 DUSP3 EGR1 FGF13 ODC1 KPNB1 ATP1B3 PAK1 BMP2 TMEM164 ATF3 NFIL3 ISOC1 CENPN SLC30A3 TLE3 PAXIP1 ST3GAL4 DONSON RHCG GEMIN4 SLC1A5 EMP2 NNMT FADS1 SPHK1 MYH11 CNBP NFIB CYB5A SMS GADD45B TNFRSF1B GPC4 SCARB1 FBL BTG3 CDC6 DDIT4 NCAPH2 TGIF2 GNAI1 EZH2 WWC1 FZD8 PIM3 NR6A1 CA12 CDKN1A PVR DUSP5 PANX1 TNFRSF18 STAT5A KLF5 ISG20L2 SLC1A4 TRAF2 RELB SRSF2 MAP3K8 SFPQ POLA2 BDNF PPM1G NUDT19 YWHAE SORD FUS DUSP1 NECTIN1 SERPINB2 ACLY IRF2 MPP1 IL27RA IRF8 IL7 MAP2K3 CLN6 NFKBIZ CCL11 SLC25A28 CAMK1D NFKB1 EZR SHMT1 PRIM1 MAFB ATP2A1 TNFRSF21 EGR3 SLC19A1 POLD3 PCSK9 NR4A3 TMPRSS6 CCNE1 CXCL1 CDK5R1 E2F3 H2AZ1 LARGE1 GSPT1 TXNRD1 PAICS CTH BTG2 U2AF1 RNF4 SYNGR2 ENO2 TENT4A SLC2A4 RHBDF2 PHLDA1 ENO3 CBR3 NIP7 PABPC4 SAT1 SLC19A2 WNT1 RPS6KA1 CCR7 HMGB3 RFC5 TCHH E2F2 MSX1 TOMM40 UPF1 DBI WEE1 ARL4A SAC3D1 CEP72 HOMER2 PMAIP1 ACTC1 GNAO1 DENND5A RBP4 GINS3 SLC2A6 KHSRP CHRNA5 EIF1B ATP1B1 NEFH SPTB CISH NCS1 LPL CD40 PPARD MSN ESPL1 IL2RA TMEM97 NUCLEOLIN SCD SNRPD1 CCND3 ACACA TNFAIP3 RRAGD EXOSC2 PPP3R1 PARP2 UCP2 OPN3 NR4A1 POLR2H HAS1 CHEK1 MRTO4 NCK2 KPNA2 JAK1 JMJD6 DNAJA4 UMPS LIF TATDN2 TNIP1 CASP2 IL11 DEGS1 CLGN HSPA4L ARTN CD38 FEN1 POLE3 CSF2 SAP30 GRPEL1 FUT4 IDH2 MCM6 TM7SF3 DNMT1 SECTM1 TMPO HSP90AB1 TUBA4A PDE4B PRPS1 CD14 IL10 RFC2 FXN TUBB2B FADS2 PUS1 POLR2D ZNFX1 IL4R BCL11B MTHFD1 MYC ESR2 CXCL6 HPRT1 SLC25A5 RCAN1 SLC31A1 SRSF1 MTHFD2 IL6 MAST2 NOTCH1 EHD1 GBP2 IL1B SLC25A37 MCM5 PA2G4 NHERF1 SLC25A12 PHLDA2 GPHN CYCS RPA1 CLDN5 HRH1 PTGER4 HSPA1L ATP2A2 HNRNPD CDH3 FCGR2B AK4 ETS2 PLK2 SOCS3 MAPKAPK2 HCCS PTGES NINJ1 LCP1 TNC LRIG1 ATF5 BMPR1B SLC7A2 AXIN2 NKX3-1 GPR3 C5AR1 LEF1 CDC25A UBE2T SPON1 CDC45 ID2 RANBP1 CS TYMS KCNK5 IRF5 CRABP1 POLE MAPRE1 NUDT11 DCTPP1 CNOT9 GART TRIP10 TUBA3C CCNF PSMC3IP JUNB SLC25A19 XRCC3 ICAM1 NOS2 AFG3L2 AKAP1 IL23A ANPEP SNAP25 B4GALT5 STIP1 FOXO3 PRKCD NFKBIB GADD45A SIRPA GNA15 HSD11B1 TNFAIP2 TP53INP2 CXCL3 CNP UCK2 DCLRE1B COL5A3 TGFB3 SEMA4D ACTA1 SNAPC4 DYNLL2 TRAF1 TIPIN NRP2 GINS1 CLCF1 TM4SF1 SLC66A2 TDO2 FOSB CXCL16 TMEM100 TUBGCP3 CD83 SLCO2A1 SYT12 GINS4 DYRK3 FGFR3 ZC3H12A NRTN GINS2 HK2 SLC25A13 SLC16A1 GCLC PIM1 PLAGL1 ADCY1 OXTR DNAJC1 CSTF2 CXCL2 TFDP1 CD274 TPD52 SLC5A6 GNE YWHAG MOCOS GGA2 FOXO1 IER3 SLBP MYOM2 ARG2 ERRFI1 HTRA2 PPP1R15B HBEGF UBR7 CKS2 IL13RA2 ADORA2B NOLC1 LDHA IER2 PNO1 INSM1 FABP5 SRPRB E2F1 ABCG2 TIMELESS GMPS BRPF3 FDX1 IER5 PEX26 TGFA E2F5 MCM3 BCL2 IGSF3 SLC39A8 ERN1 CHST1 AMPD3 IFNAR2 FLT4 CYP7B1 MFHAS1 BCL3 PTGER2 MYL4 IL17RB CALM1 SLC25A4 CFLAR UCK1 NOP16 SRF TRIM25 NSD2 TNFRSF8 HSPA2 ELOVL5 NQO2 NOP14 ABCF2 EIF4A3 EIF3B PITPNC1 PTGES3 NR4A2 PIK3R3 RCE1 COL2A1 DPYSL4 PNRC1 SOCS2 IL18R1 CDK2 WNT16 RRM2 TNFRSF9 POLD1 DKC1 ACSL1 IMPA2 SPTBN2 SFMBT1 LAMB3 PTGS2 CXCR4 GUCY1B1 CCL2 PCNA MCM4 YRDC RPA2 KDM6B PDLIM3 MCM7 HES1 CXCL8 PNP ADRA2C PRPF3 CD55 FCMR TRIB1 PKLR TSPAN13 GCH1 ARRB2 TGIF1 HNRNPU NFKB2 DMC1 CSRP1 SLC25A17 PARD6G FN3K NUP98 PDPN M6PR PFKFB3 SLC11A2 TFPI2 POM121 UBE2S GFPT2 MCM2 HNRNPC MYB FOS PSMG1 RHOH ACTG1 RCL1 STMN1 VAV2 SQLE ABL1 RNF144B BMP6 TNFAIP8 FASN SRSF7 MT2A NFKBIE BID TLE1 AREG IL15RA NIBAN1 SET DUSP2 CX3CL1 MMP9 PPM1D NAMPT CTSS PPIF TUBB2A SIAH2 CCL7 ANK1 HSPE1 BCL2L11 UNG SIK1 NXT1 SLC7A5 CYP2S1 SMOX KAZN IRAK2 HTR7 LYN L3MBTL4 BHLHE40 IL18BP CASP6 PPA1 NUP50 PER1 TNFAIP6 PAPSS2 SRP19 DDX39A CH25H SLC22A4 DHCR7 POLR3K EFNA1 LHX2 EFS NKD1 TARDBP RNF19B CEBPD MREG SOD2 SMARCC1 CYP51A1 LDLR TEAD4 NASP GAB2 GUCY1A1 NOP56 SNN NPC1 MACROH2A2 RAN YWHAH TYRO3 H2AX GNA14 ASF1B REL
Column: mbo002183813st4.xlsx-Table_S4A-Unnamed_1

Genes (314): FZD8 CDKN1A RUNX1 CYP7B1 GNA14 HSD17B7 NRP2 BTG2 NFIL3 KLF9 CD274 RAP2B HRH1 SLC22A4 F3 SLC2A6 PDE4B ZNFX1 GBP4 ATP2A1 CCL5 PEX26 SECTM1 IL11 SRI ATP1B3 SOD2 KAZN MAP3K8 SOCS1 UPF1 RHBDF2 SLC11A2 ATF3 MTHFR FOSL2 BCL3 AMPD3 ACVR1B SCN1B MSN NAMPT CDH3 NFKBIZ TNFRSF18 TUBB2B IL18BP G0S2 TG ZC3H12A TUBB2A PTGS2 PML MAPK14 IL6 ERN1 YRDC SAT1 PHLDA1 NOD1 BCL2L11 ABL1 CDC45 IFNAR2 SOCS3 ACTA1 TNFRSF21 TFDP2 CD83 PDPN GCH1 ISG20 B4GALT1 LARGE1 PSME2 ANGPTL4 DENND5A NR4A2 LIF BASP1 WFS1 SOCS2 HK1 SLA DLL1 DUSP1 NFKBIB ST6GAL1 NFKBIA MAP2K3 SRF TEAD4 TAP1 INSIG1 MMP12 NPC1 PITPNC1 NKX3-1 PTGES TNFAIP6 ICAM1 CBR3 IRF7 NFKBIE FKBP1A SLCO2A1 CXCL2 VNN1 TUBA4A CSF3 GLA TM4SF1 TRIM25 IRF8 RELB IL4R BAK1 EFNA1 RGS4 MFHAS1 PANX1 BCL2L2 TRAF1 LDLR STEAP4 LSS CLDN5 SERPINA3 MTHFD2 GNAO1 CXCL6 DUSP5 IRF2 PAPSS2 PGD PPIF NPTX2 PTPN1 ERRFI1 IER3 CISH WWC1 ANPEP TGM2 MSC GRPEL1 PIM1 TAPBP CFLAR B4GALT5 CD38 TP53INP2 MEFV NDRG1 JMJD6 PNRC1 HSD11B1 ANK1 GPX3 IL17RA ETS2 SLC7A2 ENO2 VAV2 ARHGEF9 PLAU BATF3 MAPKAPK2 DTX1 RELA CXCL8 TNFRSF1B ATP6V0A1 DYRK3 NFKB2 IRAK2 IL4I1 IFI30 IL1B IL18R1 PARP12 LEF1 CTSC NINJ1 SORBS1 TRAFD1 ATP1A3 DUSP2 CH25H FYN NARF TNFRSF8 TNFAIP3 BCL6 NFKB1 IL33R DTX4 CCL7 ACTG2 GAB2 LAMB3 AK4 VCAM1 VEGFA IFI35 FOSB TGIF1 EPSTI1 TRIB1 SPSB1 BID GNA15 IL10 TNFAIP2 STAT3 IGF2R PLAUR TNIP1 MT2A ADAM19 PVR FLOT2 TRAF2 PKLR SLC2A3 IL15RA OAS3 TRIP10 PPARD TNC POR SPHK1 C5AR1 CXCL3 IL32 STAT5A IL7 RNF144B CXCL1 CAMK1D AEN DHRS3 ENO3 IL10RA CCNA1 TOR1AIP2 PNP SLC39A8 BAG3 SLC31A2 FZD5 CTNND1 TDO2 TFPI2 SMAD7 UBE2L6 CD82 EMP2 SCAF4 NNMT RGS16 MX1 CSF2 PFKFB3 RHOH PRDM1 PREP CCL11 FCMR KDM6B SMOX APOL6 GADD45G SLC25A37 BHLHE40 NOCT ZFP36 MREG CCL2 CD7 BAZ2A C3 IDH2 FOS RCL1 SRC EIF4A3 RNF19B YWHAG GADD45A PIM3 IER5 EGR1 MYB GFPT2 MMP1 CD40 JUNB DNAJA4 CSRP2 CDK2 IFNGR2 LITAF ADAR IL2RA GNE STOM FCGR2B CEBPD CA12 SLC25A28 DENND2B OSMR SBNO2
Column: mbo002183813st4.xlsx-Table_S4B-Unnamed_1

Paper: PMC5885026 (part 2 of 3)
